Paper: PMC7472854
Gene lists read by software from the paper's tables and supplementary files (Rummagene). Names were converted to human gene symbols, whatever the organism studied; row order is not kept.

Column: Table_1.DOCX-0-Protein
Caption: results suggested that the Hippo signaling pathway was enriched most significantly (Figure 4C and **Supplementary Table S5**)  KEGG analysis of RNA sequencing data from SNX9-depleted RCTEC and control cells, using genes affected by both shRNAs (sh-1 and sh-2) that showed similar expression patterns  Click here for additional data file
Genes (7): CCN1, CCN2, CDX2, GAPDH, LATS1, SNX9, YAP1
